Gene lists read by software from the paper's tables and supplementary files (Rummagene). Names were converted to human gene symbols, whatever the organism studied; row order is not kept.

Genes (54): CCDC69 SPARCL1 TGFB1 CYP39A1 LTB JPH4 GLRX PSTPIP1 GK MEP1A NRROS ACTA2 BMP7 CD74 LPAR2 TP53INP1 SHISA2 OCRL CD2 ARHGAP30 TUSC3 CCN2 BCL2A1 RGS14 CYTH4 STAT2 STMN2 ILF2 IL10RB SLAMF6 UCHL1 BAZ1A CCR7 PGM1 ID4 LRRK2 PIK3R5 SPARC HSPA1L MATN2 CD3E CRMP1 CD8A ARL10 FAM78A ARHGAP25 LCP1 ATCAY RSPH14 THY1 SULT1E1 SOD2 CD40 STK17B
Column: 12944_2016_Article_261.nxml--Gene_Symbol
Caption: 61 genes were differentially expressed (at least 1.5 fold change, P < 0.05), and **3**  Differentially expressed genes in fetal intestine by maternal high fat intake and validated by qPCRGene symbolaACTA2SULT1E1SOD2BMP7CD40CD74CD8AGKHSPAILPIK3R5PSTPIP1SLA-1SLA-DQA1SLA-DRB1STAT2TGF-βTHY1

Genes (12): CD8A SULT1E1 GK CD74 STAT2 PSTPIP1 ACTA2 CD40 SOD2 PIK3R5 THY1 BMP7
Column: 12944_2016_Article_261.nxml--Unnamed_0

Paper: PMC4862081
